Source: Rummagene, which extracts columns of genes from supplementary tables. Genes are given as human symbols even where the study used another organism, and not in the table's order.

Genes (2384): FXYD2, PSMC6, EIF4EBP1, MXRA8, GALC, STXBP3, PTPRE, ERI3, ATP9A, FIGN, TPI1, CD9, GRB10, MPHOSPH6, B4GALT4, TNRC6A, NLGN1, MLLT1, FGF2, CCR3, MLKL, RXRA, CYP24A1, PAM, DVL3, PRKAR2A, MLLT10, FADD, TACC2, CCDC59, NUMA1, GOLPH3, TUBB3, ZBTB21, CAPN5, IRF4, COL16A1, LGALS1, HOXB3, SH3GL1, SPON2, SYNPO2, NAPG, PPP1R35, KCNQ1, UBC, PDE3A, PRPF8, HSPA6, TLE3, PYROXD2, ITGA10, EEF2, ULK4, PCBP1, UXS1, PARD6G, SSU72, COMMD4, CAPN14, NFIX, TRIM39, SMNDC1, SGMS2, ITGB5, ZFX, ARPC1B, CANT1, BMP8A, B4GALT6, NFATC4, COL3A1, IER3, ZBTB17, EPHA2, KCNJ15, MAT2A, PTEN, TP53BP2, HMOX1, NOVA1, PGAP6, TAFA5, CHMP6, BCAS1, RB1CC1, KIF21A, TNFRSF19, SRC, NDUFV3, ZNF165, ITPRIP, INPP4B, NTRK1, MAP4K4, ZFPM2, PRICKLE2, CDK12, FBLN5, LMCD1, PDE7B, MTHFD1L, S100A6, FAM133B, SAMD11, PARP16, CPQ, ZFPM1, PANX1, WWOX, JAK3, ADAMTS3, IRF2BP1, TIFA, AIP, GAREM1, LTA4H, PARD3B, LY86, ERH, RASGRF1, MT1E, C16orf95, SHROOM3, HCRTR1, NRDC, BNC2, ATMIN, SNX9, ANKRD44, COX7A2, EIF2AK4, DAD1, ZNRF1, P4HA2, SLC35D4, TNFRSF12A, RHOBTB1, HADHA, TRIM56, SSR3, SLC2A4, GAS7, TTC27, TPR, LIMA1, COL6A2, TPCN2, BCO2, TMEM237, EIF5A2, REEP3, TLR5, CDK20, AJM1, PTGIS, MYO18A, ASCC2, C7orf57, CNIH3, WNT5B, TTC14, IL33, FHIP2A, EPN3, KMT2E, PCBP3, TSPAN5, PARVA, DDC, MINAR1, ZBTB38, TNS1, FHL3, ARSG, FGD2, TIAM2, EPB41L3, SERPINB9, DNER, FOXJ2, SOCS2, IGFL4, LRP6, IL17RC, SCG2, PODNL1, GNA12, PHF19, CATSPERE, TLR6, CD44, CFAP418, RANBP17, KLHL29, RASAL2, SYDE2, BASP1, NDRG1, GAB2, MFSD2A, OLFML2B, AEBP1, TRIM2, ASS1, SCMH1, MLPH, FMNL3, MUSK, CARD19, HCFC1, SLC12A8, PLCD3, VTI1B, THAP7, CD68, DDX1, MED15, PSD2, STEAP2, AFAP1, LOXL2, SETD2, ADAMTS4, FKRP, TTLL11, CACNB3, OBSCN, SPTBN1, URGCP-MRPS24, BMP6, PCNX1, IER5, PPP5C, HES4, ANXA4, RPS9, UFM1, TMEM217, KDM6B, SYNPO, IL1R2, GAK, SETD5, RPL17, ENKUR, AP1S3, CDK2AP1, MTF1, WFDC3, TMED10, SAMD12, OTUD5, HTRA2, SERPINB8, GALNT18, RPUSD2, GLYCTK, PDE4B, C14orf132, PROSER1, ZNF398, TOP6BL, SLC25A33, GADD45A, NSMCE1, COL1A2, ANK2, FKBP5, ATP13A1, MORC3, NREP, TMEM219, AGPS, RECK, ATOH8, UTP4, DDX5, SMAD3, MAP1LC3C, TBC1D22A, STK24, HNRNPF, ARHGAP23, STIM1, HHAT, ZCCHC14, BDP1, U2AF1L4, BOLA3, TANC1, C1QTNF5, CUX1, DTX1, FNDC3B, TLN2, RCC1L, SERPINE1, NXN, USP48, TACC1, ZNF850, STX7, NFIC, WEE1, TPGS1, MIA3, CACNB4, SEMA4C, ZNF429, SLIT3, STK40, SSH1, CDC25A, DAG1, USF1, SOD2, TRRAP, ERRFI1, TG, SLC43A1, MAP3K4, NIBAN3, COL15A1, MELTF, P4HA3, CTH, CCNH, SFRP4, TMEM44, NOP53, GRAMD2B, COQ9, ATG101, ALAS1, BORCS6, DDX59, HCN2, UBTD2, RAB44, KDM4B, CAVIN1, ERGIC1, SLC9A7, POLR2L, MBP, TUBA1A, UBXN4, TMEM80, MAP2K3, DOCK5, TRA2B, TAOK1, RAB8B, ADTRP, LRP5, ATG5, HOXA3, DCLK2, ADAMTS1, CAPN2, MYMK, HNRNPDL, CDK9, IKBKE, THBS2, ANAPC7, C17orf58, CDK17, HJV, FBLN2, MYO9B, C11orf68, CNOT6L, TTC7A, TSC22D2, UBAC2, VPS13B, COA1, P3H4, GCH1, LDHA, DAGLA, TAPBP, DYNLL1, ATOX1, PDP1, PPP1R3B, RTEL1, NGLY1, JAG1, PALLD, C17orf67, RAD50, CCL2, TBX3, VPS37C, BBX, EGFR, TGIF2, MXRA7, MPND, HORMAD2, LONRF3, TMPRSS13, LPL, AKAP10, POLDIP3, SESN3, SRSF6, CCL26, ZNF329, ABCB9, ZNF274, HMGB1, TMEM67, CCR7, ZNF366, SLC37A3, GABPB1, MGAT5, ABI3BP, CAMKMT, TRIM59, RASSF3, COL13A1, RCAN1, RUNX2, POP7, CYP26B1, LRRC15, HMBOX1, LRCH1, NDUFV2, MPP3, CDAN1, FOXO3, RABL2A, FOXQ1, CIBAR2, RPRD1B, BNIP2, CCL3L3, TSPYL5, SLC36A4, HMOX2, TFEB, CADM1, ARID2, PLTP, TBC1D16, BAIAP2, SLC1A2, PPIP5K1, TTYH3, UNC5B, UBE2H, PHTF1, AKR1C3, ASNSD1, LONRF2, KICS2, SLC2A14, TRPM3, SZT2, CDR2, ME3, BAHCC1, PECAM1, ITGB3, ATP6V1D, ACTG1, TES, PTPDC1, ADCY1, CDK14, CBX5, TMEM135, B4GALT3, PHLDA1, ACTG2, LHX4, ADGRA3, IFT80, DIAPH1, DYM, RALGDS, SORCS2, ABCG1, CCDC117, SETBP1, MARK3, GPBAR1, PKIG, LATS2, AXL, COL4A1, TGFBR3, SYNC, SPNS2, RNF145, TLE1, GASK1B, GIP, FARSB, CA4, NGF, NINJ2, CACNA1G, PPM1F, BFSP1, PHAX, ST6GAL2, ASB1, HSPG2, CYTL1, CORIN, ZBTB16, STMND1, BMERB1, ACTN1, AP1G1, IL16, TRIOBP, KIFBP, SCFD1, ECM2, SLC35E4, ZMYM1, POC1A, CA12, CTTN, ZNF790, RTTN, TBC1D8, DEPDC1B, HDGF, VEZF1, ARRB1, SF3B2, CCT4, ACTN4, NEIL1, YJU2B, IRX5, SMIM35, CTF1, ZYX, GLIS3, COG7, IL4R, EVA1A, NID2, ADCY9, RIPOR1, MTA3, DNAH7, FBXL2, ELF2, TFAM, BAG6, SLC35F1, HTRA1, IYD, CD36, SEMA3D, FAM86B1, EFCAB12, FZD2, CDC25C, PPP6R3, ORAI1, FADS2, BAIAP2L1, CLIC6, FAM174A, TBC1D2, ZBTB7C, RPS6KA6, ZNF135, LMNB1, UGP2, ANXA2, CNDP2, SMC2, ESCO1, PMAIP1, FMN1, KANSL1L, APBB2, ARHGAP4, INTS10, LCA5, PUDP, LITAF, PDGFRB, GRIP2, SDHAF1, KPTN, NCOA6, CDH23, ZBTB7A, ADGRD1, PCM1, CCDC80, TNFRSF1B, ZNF423, FAM32A, GLIS1, EPHB2, VMP1, TMEM64, PPFIA2, RACK1, CLK1, UBA1, GNAL, H1-10, SECISBP2L, BACH2, STARD13, KDSR, THTPA, SMARCD2, ZNF235, SERPING1, TSPAN9, CEP152, MMP14, P3H3, SFXN3, NKD1, SRCAP, CHAF1B, HSPB6, ABTB3, OR10J1, MVB12A, SPTY2D1, GTF2A1, CILP2, NSMCE2, MTCL1, EIF1AX, NSMF, TSC22D1, EVA1C, ARSI, CENPL, DUSP1, SLC22A23, SLC35E2B, NF1, SMC1A, CDC7, MCC, NRG3, C2CD4A, MICU1, SF3B1, ANKRD46, SHANK2, PDLIM7, EFHC1, A4GALT, PBRM1, THBD, KLHL24, TRAF3IP2, ACCS, CENPP, ZNRF3, COLEC12, CCDC40, S100A2, ATXN7, RPLP1, TIMP2, ALDH8A1, CRAMP1, FAM167A, IWS1, DHRSX, DDX6, MCUB, ZNF256, GLIPR2, VIRMA, METRNL, IFT122, COL8A1, SEMA5A, FHDC1, ROR1, NUP93, MYC, DDX42, GLI2, FNDC1, PPP2R2A, CDK13, HIP1, BUD23, CLSPN, ATAD2, WASF2, CYB5D2, FRMD4A, STAB1, ABCC1, ARCN1, TOR1AIP1, UBE2L5, KBTBD11, PPP1R37, RAD9A, WWTR1, BSDC1, CD59, HIPK2, NRIP3, POLM, PDE10A, LGR6, VANGL1, GSTZ1, NCKAP1, MTMR10, TNN, TNFRSF10D, RBL2, GALNT6, C1orf53, IRS2, ARSB, RAB3GAP1, SIX2, IL34, KRT75, RTN4RL2, VILL, EGFLAM, PTHLH, F10, CYSTM1, ARHGAP10, SDHC, METTL16, TAF4, PSMG1, FAM193B, CORO2B, SULF1, UBASH3B, FGFR1, PTPRJ, RBM47, SORBS2, AMIGO3, GPRC5C, IZUMO2, FNBP1L, DYNC2I1, HEYL, ABHD4, MAPK1IP1L, SIAH1, TNKS2, SHE, PYGB, DNM2, JADE1, ZHX3, ALOX5AP, XPNPEP1, ZNF668, RERE, SLC25A39, GNG7, ITPR1, ICE1, NR3C1, ZNF521, KBTBD12, VWA2, DIP2C, ZNF407, NUBP1, CYS1, ELN, BPI, DNAAF1, MED18, KL, STARD7, PRKAG2, FAIM2, TCEA3, ADAMTSL4, ZNF844, KCNS3, TNS3, MICAL2, RPTOR, PRRC1, SLC9A1, CBX2, PLD1, CEMIP, MAP3K2, BAG3, RASA3, HRH1, SREK1IP1, MED14, CRYL1, DIPK1A, NRIP1, TRAPPC3, CELSR3, KPNA3, CDH11, SPMIP3, ID1, TMEM254, UNC45A, PCGF3, SIPA1L3, SEMA3C, LEO1, EIF1, SACM1L, IKZF4, SH3BP2, PCSK5, PLEKHB2, ENG, MDM4, LRRN4CL, PLK3, EPDR1, SLCO3A1, CPA5, MAML2, RNF169, PEG10, CYCS, DNM3, ZKSCAN5, ASB13, CENPM, C12orf60, ID3, CHMP4B, SYT7, EID2, PEBP4, CHD2, MAP3K14, ABHD2, WDPCP, RBPJ, SPARCL1, NMNAT2, POLR1G, CCDC93, NFATC2, BCAR3, SCML4, ABLIM2, SRFBP1, DCLK1, NEK6, SFPQ, NRP2, IZUMO4, SH3BP5, SUSD1, TRIM29, FHOD1, CDC42, CRTC3, LIPC, NFIA, MKS1, CP, LYRM4, HSF2, ZMAT2, RPS12, ZNF395, XRN2, SCYL3, SMUG1, SLC1A7, LRATD1, DMGDH, PTPRK, ADRA2A, EML3, BLOC1S4, MYO1D, TXNL1, UNKL, TXLNG, RUNX1, ZNF93, CELF2, RNF44, EEA1, MTHFD2L, AQP2, BMI1, HECTD2, CPLX2, RPLP2, PRKAR1A, PLOD1, CTSL, MTSS2, SACK1D, STAB2, IQCK, PITRM1, PLCB1, C2CD3, LRRFIP1, SEC61G, PDLIM5, IGFBP7, FRG2C, ADAMTS2, NPAS3, MYO10, COTL1, VEGFA, PKDCC, CIMAP1B, BZW2, C19orf12, CSTF2T, UBE2D4, ESR1, MTMR3, LRIG1, ATXN7L1, USPL1, ZDHHC14, CD300LD, PPM1H, CHIA, TNXB, TRIM74, CFLAR, CD81, SMG6, RFFL, H2AC15, ADARB1, CEP85L, HS3ST3B1, LHFPL2, ZNF648, CYGB, LRBA, KIAA0930, PTPN14, ARHGAP20, DAB2IP, FHL2, TMEM100, MRPS5, ATP11A, SRSF5, ENAH, PDIA5, MFSD8, VPS13D, SPIN1, NR6A1, LSM1, ATP6V1G1, ANKRD11, PRCP, TSEN2, ACAD9, SMAD6, CUL5, RAD54L2, TYW3, MRPL48, MMUT, HSD17B12, BCORL1, FMOD, IL1R1, ST3GAL3, ATP6V1E2, TRIM27, MB, IFNGR1, KRT5, MACROD1, KANK1, CLIP1, TUT4, CLEC2B, SLC35F2, MAGED2, CEP83, LRFN5, DERL3, STK11, PGM3, FBXO30, SLC24A2, ARL15, SLC9A8, SLC1A3, ZNF14, TRABD2B, TMCO4, GEMIN8, CAVIN2, HSD11B1, PAK1IP1, TENM3, CLTRN, FAM216B, CERS4, SAMD4B, SEC24B, IGSF9B, CDC42EP2, ZNF628, MAPRE1, TSHZ2, TOP2B, B9D1, PGBD5, EMP3, NUCB2, GSG1, MRPL1, PGM1, CLIP2, ZFTA, SGIP1, RAPGEF1, APTX, FAM234B, NRXN3, RPL32, UCHL5, HK1, RPS3A, PTGDS, FAM178B, OGFOD2, MRTFA, FKBP3, CABP1, DHX36, GMCL1, SLFN5, AEN, HVCN1, KCTD12, ADAM12, FBN1, MYT1L, ITPR2, TP53I3, FASLG, EPHA4, ACTR10, PAFAH1B1, LPIN3, KLHL35, NEDD4L, TOMM22, HSPB8, LIPT2, NAMPT, MORC2, IL17D, GLG1, GEMIN2, S100A10, CLIC4, DYSF, TXNIP, MYO5A, DNM1, EXOSC5, MLEC, CLSTN2, EYA2, TNFAIP8, ZSCAN18, ZNF608, PDGFC, RAB11B, KCNE4, ATF4, SNX29, THRAP3, ZDHHC7, METTL1, POLR3D, TRAK1, TRIM47, KIFC3, ATP5IF1, TGIF1, S100A7, TCF7, SLC3A2, NDST1, PDGFA, CRADD, MRPL37, HINT3, AKR1A1, AQP10, DENND3, DPT, COQ7, RFX2, CTSC, PTGFRN, EED, KCTD21, FHOD3, SYNDIG1, KIF17, POLG, RBMS3, CCS, RPS4X, ABR, CITED2, TTLL5, FAM161A, SCARA5, FAM174C, TBP, CPE, PXDN, HIC1, NINL, SPSB1, GPX4, ZNF225, NEBL, SARAF, RIN3, SMCO4, KLHDC2, BRD4, MYL3, TRMT5, CSTB, ZNF470, NCOA7, HEBP1, LMO7, HTR6, ARID1B, MAPK8IP3, KLC1, CZIB, PPARGC1A, LRMDA, KCNJ12, FLNC, UHRF1, SPATA13, NIBAN1, NTRK2, ZNF575, CCDC28B, AHNAK2, KLHL7, MFAP4, CDH2, SYAP1, KSR1, FILIP1, IL31RA, GNAO1, SH3GLB1, ZBTB10, ZNF568, NRBF2, CROCC2, CPLANE1, ZRANB2, OGDH, DLGAP2, ZEB2, CHST11, TCEANC, EFCC1, EVC2, TIAM1, FLNB, IL6, PKMYT1, TBC1D2B, OSBPL8, PTPRT, AGAP1, TMEM45A, SLC7A4, ARFGAP3, EVL, TTC39C, UBE2D2, CPAMD8, ANXA11, AIG1, ADGRL1, MANBA, DSE, ZNF749, IFT81, CHEK2, TAP2, GSDMD, HDAC7, PID1, ADORA2A, SMTNL2, EBF3, ESYT2, DOCK6, MEDAG, ITIH5, C4orf36, AKT3, XBP1, PPP2R1B, RPS7, CHCHD6, JCAD, PAWR, MAFG, TSPAN14, SMTN, EFCAB13, SLC11A2, NAA15, THADA, ARL4A, UNC119B, ATXN7L2, KIF14, PDSS2, RAB11A, TMED2, NAA50, SALL1, LIPA, CELSR1, CALD1, SDC4, SLC2A8, NYAP1, HMG20B, PCGF2, LRRC4, CREB3L1, B4GALT5, TWSG1, PRDM15, AK2, BTD, DHX15, TCF25, NDUFAF3, ATF7IP, CNOT1, STK3, SYNCRIP, CCND1, ECE1, TSPAN13, FOXK1, TFPI2, KARS1, GRK7, ZC3H12A, C3orf38, COX19, ZG16B, LAMC1, SGMS1, IFT38, ELK3, PIEZO2, DAPK1, MLF1, SRSF7, AHCYL1, TSPAN11, TMX3, MB21D2, PLXDC2, SF3A1, NUP133, SUN1, FKBP4, STAC2, MTF2, TNFAIP3, FAM120B, UBXN7, AP5S1, CTNNA1, HUS1, RHBDD2, GMDS, LAMB4, EPHX1, UMODL1, RALGPS1, MRGPRF, HABP2, RXRB, PLK2, CREB5, ZNFX1, PXN, TCTN1, FGFR2, KRT86, PTPN6, RAP2A, CAMK2D, CFAP20, TNFSF9, KDM6A, TRIM37, DUSP22, NIPAL2, NCSTN, SYVN1, ZNF184, COL14A1, COL4A2, DENND5A, DEAF1, ASAP1, DDX31, FEM1C, DNAI2, FOXO1, PLEKHA7, MAP9, KMT2D, ARRDC3, CRISPLD2, LTBP4, DNMBP, DDB2, PCNX2, OR5AK2, FST, FZD6, FOXL1, CLDN11, TTLL1, TEX35, SPAG7, SVIL, FOXP1, CBLB, STT3A, CCN2, SLMAP, CDSN, ATG4B, MORN1, CHST15, DNAH17, SHISAL1, SLC38A9, PTGES3, SLC39A14, AFDN, ZFYVE27, TENM4, LRP3, RMDN2, SAFB, NDE1, FAM43B, SLC30A10, HMGN1, SUDS3, MROH9, RGS17, MICAL3, YWHAQ, SPOCK1, LCMT2, GNG2, BBOF1, UBE2M, WIPF1, VGLL4, TDRD3, KLHDC8B, DEPDC7, ACTR6, HYI, NECAP2, PLIN2, SDC1, SOCS1, ADAM9, C3, GREM1, HDAC5, CYP1B1, GRM5, MTDH, GLUL, RPL39L, DNAJB6, TSEN54, LEF1, UHMK1, PPP4C, ZNF846, CYB561A3, SON, AP2S1, HSPB7, ADGRA2, PLAA, PHLDA3, HACD2, EMB, PLXNA2, DCAF11, PPFIBP2, THSD4, GPR150, HNRNPU, PLA2G6, HNRNPH1, ACVR2A, WBP4, PRR36, C2CD2, PLA2G4A, SIL1, ICAM4, YPEL2, RHOH, CSRNP2, NGEF, ZNF18, POLR1A, TNFRSF8, EGLN3, TAF7, MPV17, RGS5, MT2A, PTPN1, ZNF561, RNF144A, ZNF627, CXXC5, RRAS2, YWHAZ, ANKRD55, C20orf141, WDR81, GOLGA4, PRR5, PARVB, GSE1, PXDC1, ARF1, CLDN4, USP12, MRPS18B, COL6A5, ACTL8, HECW1, LPP, XAF1, LDLRAD4, ASCC1, FBXO9, SKIDA1, LSP1, TCF7L2, KCNMA1, VPS52, METTL15, DYRK2, PLLP, CDYL, ABLIM1, MICOS10, ZDHHC11, ZNF496, HSPA9, STK17B, PALM, NECTIN1, TRAPPC12, PLA2G4E, PDK4, CAMK1D, MLH3, SP3, HPD, CLU, STK38L, LRP1, PARP11, MYL11, ZNF559-ZNF177, SH3PXD2B, FAM222B, HLTF, IGDCC4, TMCC3, PLPP4, PHF20, RUNX3, SINHCAF, FOS, DUSP5, SRRM2, PRPF38A, NAB1, ISLR, PER1, PRCD, CRLS1, VPS8, ZNF827, RNF181, STON1, TMEM9, MGLL, AKAP13, PSMD11, ITGA5, POGZ, CDKN2C, WHRN, SAP18, UBTD1, PHYHIP, ZFYVE16, CHD7, TAF5, PIGU, ITGA11, RIPK1, ITGB1, MZT2A, RALGAPB, SSPN, PLEKHG1, OCIAD1, IQCH, ZBTB43, TDRP, LRRK1, BHLHE40, PPP1R14B, TERF1, KLF13, CYB561, MPRIP, OSBP2, TMEM150A, ZNF692, ALDH1A2, ZNF106, ZNF609, ZNF3, RAB23, TPM2, FBXO3, ELP5, ARID3A, MGRN1, SUFU, ID4, ZSCAN1, PLAAT2, PTMA, PDGFRA, ADRA1D, PROS1, CLEC16A, MMP2, CYB5R2, ABCA4, GPRC5A, RBBP8, ACOT11, GTF2B, ANKRD17, ALDH9A1, SPAG9, ADAMTS9, SPRED2, DNAJC12, ENOPH1, ADCY10, FGF18, RABEP1, FBXO36, CYTH3, CORO7, ENO3, FNIP2, DLGAP1, GNL2, SHCBP1, DSCAML1, DHCR24, C6orf89, SH3PXD2A, B3GALT4, USP9X, ECHDC3, CSDE1, CEBPD, EFTUD2, NCOR2, ZSWIM6, ASTN2, ARL8B, WARS2, KLHL26, HSP90AB1, SSC5D, CDKN2B, XPO4, CYP27C1, ZFHX3, METTL4, ATXN1, PRIMA1, ZCCHC9, VDAC2, PI4KB, DPP9, HHIP, BORCS5, GPR39, GRHL3, PPIL4, FHIP2B, DPYSL3, DLC1, SLC39A10, THY1, POLA2, PRKG1, SLC4A7, RUSF1, ARHGAP44, HMCN1, MGST2, COBL, NTM, SAMD4A, SYNJ2, PKNOX2, MTCH2, SPPL3, KIAA2013, SEC11C, BACE2, ANAPC13, BRSK2, SPSB4, VRK2, LARGE1, TTC9C, GUCD1, TMEM209, SDC2, FBXL7, SRGN, LRP10, PLXNC1, SUSD6, IL4I1, GBE1, MBLAC2, DAZAP1, XRCC2, IGF2BP2, OLFML3, CERS2, SIRAL2, TNRC18, DNMT1, COL1A1, PGS1, EPHA1, MAP3K3, CCNG2, RPL41, CLINT1, FIBIN, CCDC170, FAM13B, L3MBTL4, COXFA4L3, HAS2, FIRRM, HIVEP2, KLF9, SLC25A25, NID1, IL2RA, MAMDC2, AQP3, UPF2, CSNK1G3, SPAG4, ERF, CCL22, MMP17, AKNAD1, TSKS, PUM2, DDX54, HSPA4L, KIAA1217, DGKH, CD28, MX2, ALDH7A1, CHRNA1, ATP10A, CSMD2, CROCC, TWIST1, GNL1, WDFY1, EXT1, ADAMTS15, MAML3, TMEM59, AGTRAP, HS3ST3A1, DDX19A, KIF1B, PRTFDC1, PHIP, NDUFS7, SLX4IP, LARP4B, PPARG, ENPP1, SOX11, PKD1, CHL1, RBBP7, JPH3, CHORDC1, TRIM13, QSER1, LMO3, AXDND1, CHIT1, KIRREL3, ZFP36L1, DAGLB, CDCP1, ATG13, GPAM, TPT1, ULK2, UPF1, SRPK2, VIM, WNT10B, SAE1, LRRC8C, MACF1, KLF2, TBC1D15, FGF1, GEM, SKP1, SCT, NUB1, FBLN1, COLGALT2, KCTD10, ARMC2, PYM1, PNRC1, CAPN10, TMEM17, TBC1D1, ROPN1, BIN1, ATG7, CSF2, TXNDC2, VAC14, HPCAL1, NSG2, CCN1, GUCY1A2, DGKD, TTC32, GPR176, NANOS3, SERGEF, MIDEAS, ABCC2, EPHB4, SYN3, MPZL1, MAPRE2, LAMA4, PDLIM4, SLFN13, CDH1, PRR15, ZDHHC2, CCNT1, PAK6, SYNE3, SPRY2, NAV1, CD34, TGFBI, LMAN2, ANKRD37, AFAP1L2, CLASP1, MAF, EIF2D, HNRNPA2B1, ZNF436, S100A11, CCDC122, EEF1A1, KIAA2012, PAMR1, NAV2, RAB7B, SH2D3C, B2M, ANKS1A, ACADM, ADD3, PTK2, AKTIP, C12orf57, RBMS1, AP4B1, CEP78, FGGY, SCARB1, PTBP1, RPL35A, CSRNP1, COX18, HNF4A, IL6R, HNRNPK, DCPS, CCDC8, AHDC1, SDK1, MIB2, ADAMTS14, CD276, SPON1, LAPTM5, SGPL1, ST3GAL1, KRT80, PLK4, PLEC, MNT, TRIO, CFAP251, HSPA2, BCL2L13, TOM1, MACROD2, CDK6, OPTC, ZDHHC11B, WHR1, SLC2A3, LEMD2, ELF1, KIF5B, JUND, ENOSF1, TGM3, PARD3, TGM2, MTUS2, WARS1, KCNK5, HTR1D, WDTC1, SSH2, DRAM1, NUTF2, SLC2A10, RPS6KA1, UVRAG, CCDC57, ITGB3BP, BTBD19, TUBB4A, ABCB8, UST, PXYLP1, EIF2B4, FUS, CPN2, PLXNB1, PIK3R3, RPL12, DLGAP4, PIAS3, SMYD4, CAMTA2, TM9SF4, SLC16A7, EIF4E, ZFP82, SPARC, TRIM41, SMARCA2, CPNE7, KIF25, UBTF, PRR5L, DOK1, FAT3, AXIN2, DTX4, MKLN1, MYOZ3, HDAC4, TBX19, EIF4A2, TUB, PCNT, MBNL1, NDUFS5, PDCD11, SLC24A4, AUTS2, AHNAK, SNAP47, NUP153, ASPH, GSR, IGFBP6, MED16, PIK3C2B, HGF, BRD3OS, BMPR1B, RANGAP1, BRIX1, RAB6A, TVP23A, WNT9A, DCAF5, FABP6, FGF4, PEAR1, C6orf132, WNT2, SLC43A3, FGF22, LIF, CABLES1, LRRC59, EBF1, MEGF6, ASAP2, BICRAL, NAAA, CTSH, RBPMS, RNASE4, PDPN, RRAD, AZIN2, DNAJB5, TTC8, ZBTB47, LSM14A, ASCL2, N4BP1, CSF1, SASH1, XPA, ZMIZ1, CAPZB, TFAP2A, JUNB, WBP1L, ARHGAP32, RNF214, GET1, JAK1, CD109, FMNL2, NODAL, ZNF24, RBBP5, EMILIN2, AGTR1, MAD1L1, PPP4R2, ARL5A, DDR2, LPAR1, SLC29A3, KMT5B, ARFRP1, OSMR, ITPK1, NT5DC3, SAMD8, SRP54, ARHGEF3, KDM4A, DUS1L, ZNF474, KBTBD2, AKR1C1, USP7, RAD51B, SRGAP1, WRAP53, CBFA2T3, PRRX2, ANKRD28, PHF12, SMARCAL1, PPP1R13L, STEAP1B, R3HCC1L, TEP1, SNX7, ANKRD13A, PRKCE, RPL27A, MSH6, CACNA1C, ELAPOR2, MATN2, MEX3D, LAMP1, LTBP2, PRDX1, RNF121, BRD9, LRRN2, BCLAF1, ZC3H12C, SUZ12, CNKSR3, GRIN2D, TIA1, FN1, RND3, MATR3, FKBP15, INTS3, KDM5C, CASP4, KAZN, IFIT3, FTH1, RSF1, PALM2AKAP2, PTGES, CSTF1, KANK4, USP31, SPIDR, RAB3C, THEM4, LMNA, MCL1, RABGAP1L, FGD5, EMP1, PKN1, FOXN3, ZNF438, C21orf91, EIF2S3, PLXNA1, ZGRF1, ZRSR2, GPC6, CCNI2, PRKAG1, FAM193A, ERCC1, ESR2, TRIM66, WDFY2, KLHL6, VDR, SAMD15, RPS20, SH3RF3, ZNF548, MMP16, SLC16A5, IRGC, TSEN15, ARHGEF17, NOG, NKAIN1, SLC7A1, SMARCB1, NOD1, FAM220A, SUGT1, PRPS1, OSBPL5, HIF3A, DNAJB12, C10orf90, KCNK15, ZBTB40, SUB1, MCM5, AOPEP, CTAGE1, CTR9, CASP3, NNMT, EEPD1, ZBTB35, TXNRD1, WWC1, GGPS1, MRPL4, CDH24, SPRED1, PLA2G5, ZNF8, PLEKHG4, CCDC97, SLC14A2, AKNA, SNX21, CMYA5, SRRM1, PTH1R, B9D2, RIPOR3, ATAD2B, TM2D1, SLC38A2, SQOR, FANCC, PFDN4, MYL4, MCRIP2, PARP4, DCHS1, BCL9L, PTK7, PREP, TNFRSF10B, WDR6, PTBP2, ZMYND19, NR2F1, PIK3CA, SERHL2, AGPAT5, ICAM1, KLHL11, TMEM187, ROBO3, DOC2B, BMP7, FAM43A, SLC44A3, ILF2, PLEKHA5, KSR2, SIRPA, IGFBP4, MAST4, DAPK2, ADAM19, RBKS, IRAK2, FLNA, ANGPTL4, OS9, PEAK1, FAM170B, PDZD2, UTRN, NGFR, ACAT1, IMMP2L, LIPG, CRIP2, LGALS8, MEF2D, PSMA6, SFRP1, NDUFA12, CXCL2, RNF150, SPATS2L, CTIF, ANTXR1, TSPAN18, ETS1, FCER1G, RPS14, ADAMTSL2, LY96, CSPG4, GPD2, EFCAB6, JUN, CCNC, LYNX1, MALL, SPECC1, TBKBP1, ERG, CBR3, GCC2, MOB3A, PBX4, NCR3LG1, RGS2, ROR2, RILPL2, RANBP3, GALNT15, PRR23E, CLIP4, ACKR3, SLC5A6, RGS12, RBBP4, HOXD8, ARMH4, MORF4L1, NCLN, UBE2S, PBX1, IRAG1, RFX1, TNIP1, CSNK1E, SH2D6, SCARB2, PTPRS, SLC6A6, ANKLE2, PDHX, SEC23A, EPM2AIP1, CCDC7, CORO1C, UBN2, MSI2, SEC24D, NCOA4, ZNF365, ETFDH, ATP8B4, DAPK3, DEGS1, TP53I13, DHX37, NTMT1, EIF4A1, RPAP3, YPEL3, PTPN23, UBL3, EPS15L1, MSRB3, BPGM, TBCD, NUFIP1, RIN2, KIT, KCNJ6, MAPK3, SMYD3, RPL21, SORL1, CDC42SE1, SLC35G2, PRDM16, DDX3X, CAMKK1, MYH10, TEX44, N4BP2, ALK, SVIP, WDR87, TRAPPC2L, TMEM181, ELMO1, MYO9A, WDR37, RD3, NPEPL1, WT1, BMPER, CD63, LYRM1, LBH, CLDN8, BABAM2, CTHRC1, SCHIP1, RNF149, RNF141, MOB4, KCNAB1, CYSLTR2, CFL2, TMC1, FAM156A, CMKLR1, TEAD3, RHEB, MEAK7, PLAT, ARSD, STRA6, KCNK1, PRDM11, PFKP, CEP295NL, FAM174B, ENTPD6, EHD1, PLAAT3, CLMN, GSTO2, PPP1R3C, FAM111A, HMCES, CAMTA1, C1QTNF1, PHAF1, GOLM1, TRIM23, TNS2, IKZF3, RNF139
Column: gutjnl-75-7-s025.xlsx-peaks_closest_genes-gene_name

Genes (1118): RPS20, ADRA1D, NECAP2, PDIA5, KANK4, BORCS6, BRD9, FABP6, HPCAL1, NAB1, TBC1D22A, ITGB3BP, ZNF70, GOLM1, RPTOR, TMEM67, PRPF38A, B4GALT2, EVL, CDH1, HMOX1, CSF2, NAA15, DDX31, AMIGO3, IRX5, ZNF850, TSPAN5, KIF25, PLXNC1, TIMP2, ZNF311, RERE, RPLP1, SIRAL2, KIFC3, SLC38A2, SCARB1, TTC32, SLC16A5, ARSD, VEGFA, ANXA5, RIN3, RPS3A, CHD7, LEMD2, ROPN1, ATF7IP, MRPL4, GALNT15, DUSP22, TNN, ZNF256, GPBAR1, ERCC1, FAM174A, HNRNPF, MPHOSPH6, DDX1, ITGA10, BCAR3, UBL7, BUD23, AEN, CORIN, ID4, PPP4C, PROS1, LMO7, S100A11, COL1A2, TERF1, HHIP, TWIST1, UBTD1, CMKLR1, JPH3, FAT3, MXRA7, STON1, BCAS1, GCC2, P4HA2, SLC4A7, PUM2, GOLGA4, HASPIN, HRH1, SOX11, SLC3A2, EXT1, ADCY1, WDR87, RIPOR3, LPIN3, TMEM237, RUNX3, NXN, MXRA8, DAGLB, PARP11, FMN1, SUN1, RGS2, ZNF165, CSRNP1, ZFX, SLC2A10, BMPR1B, FST, MTMR3, TBL3, SKIDA1, KCNJ6, KPNA2, EFTUD2, ERF, TRIM41, SPRED1, TG, MT1E, OSBPL5, CRTC3, NANOS3, MYT1L, SYNE1, NUP133, IKZF4, BAIAP2, SLC14A2, CORO1C, LIPT2, TPM2, SEMA4C, RNF150, SGIP1, DDX3X, MFSD8, TBC1D15, EIF1AX, VPS13B, WDTC1, PGS1, C1orf53, ACOX3, PHIP, UTRN, H1-10, ST6GAL2, KRT86, PYGB, IGDCC4, HIP1, CELSR1, RBMS3, ZNF274, AKAP10, TTC7A, EXOSC5, TTLL11, GSR, TGFBI, GRK7, FGFR2, ENPP1, SNX7, NDUFA12, PPIL4, GLIS1, ATP13A1, PRPS1, NFATC4, VPS8, IFT38, RAB3GAP2, TES, MBLAC2, ZNF749, METAP2, CEPT1, RUSF1, WRAP53, SRFBP1, ENTPD6, CLASP1, KRT75, RPL12, USP9X, EIF2S3, SARAF, SDHC, ZNF225, BMPER, YJU2B, C17orf67, FOXL1, CSDE1, ITPR1, SLC35F2, SRSF5, BCLAF1, KDM5C, PPP1R13L, SFMBT1, KDM6A, ABHD2, FAM156A, NAV2, EMC1, TCF25, RANBP17, PDGFA, CCR7, MGST2, G2E3, ME3, ARID3A, STAB1, SDHD, CAMK2D, LRATD1, SYT7, BACE2, BICRAL, TRIM13, SYNC, PDK4, SFXN3, PRELID1, NINL, S100A2, VILL, DIPK1A, RPS9, NCOA4, DCAF5, AFG1L, AGAP1, CCDC8, NOG, FCER1G, IL4I1, QSER1, DNMT1, IFT81, N4BP2, FHIP2A, RPS23, PBRM1, CDC25C, POLM, LAMP1, TRIM56, PARD6G, KMT2E, PET100, CDCP1, LSM14A, RPL17, CCND1, PTPRK, MLLT10, ADAMTS4, RABGGTB, LBH, MCC, ZNF827, ZBTB40, CAMTA1, HAUS2, UBTF, OR10J1, BHLHE40, SFPQ, C1QTNF1, FARSB, EIF4A2, ATOH8, RAD51B, PLXNA1, PGM3, CDH2, SLC2A14, FBLN1, GREM1, FAM227A, RACK1, ZSCAN1, SNX9, ZNF398, ECE1, LHFPL2, XAF1, ERI3, EIF4A1, RCC1L, CHST15, WDR73, FZD2, FBXO3, LEF1, ANAPC13, CAPN14, ZNF568, RPS4X, LDLRAD4, TNFRSF19, ETFBKMT, CUL2, NOP53, EID2, POLR1A, LOXL2, KANK1, NPEPL1, CCN1, SRA1, CTHRC1, SEC11C, OBSCN, SSC5D, MDH1B, TCF7L2, EPHX1, SEMA5A, SIX2, POC1A, ADRA2A, JADE1, SACK1D, BDP1, GNG7, TNRC18, DNM3, ETS1, RBKS, PTMA, VMP1, MORF4L1, PHLDA1, BMP8A, WWC1, IRF4, ZNF770, LTBP2, COL15A1, P3H3, MLLT1, ORAI1, SYAP1, RPL32, GOLPH3, TOMM22, SECISBP2L, SALL1, UBC, ABR, SAFB, TNRC6A, CCDC97, BNC2, MRPS14, WDR5, TNKS2, DLGAP1, DNAJC12, NRDC, ZBTB17, MAPRE2, TDRD3, PLAT, TENM3, FAM133B, ZSWIM6, IST1, ACTN1, GPD2, TRIM23, HEYL, CLINT1, NTM, PRKAR2A, TBC1D2, FNBP1L, STMND1, ABCB9, EED, ZC3H12A, SPATA17, ZEB2, MSH6, MCOLN1, MYL4, CYS1, MGRN1, DHX36, ARL4A, PKMYT1, MB, LRRC59, FGFR1, GTF2A1, CEP295NL, PTPN23, ZNF14, AKAP13, ANKLE2, MED17, PYM1, BFSP1, ACTG2, CDK17, SORBS2, CAPZA1, LAPTM5, SLC36A4, WDR37, ITGB5, IFT80, TAF5, HMGXB4, TMEM242, WDR81, RBPJ, WEE1, RXRB, LY86, MACF1, STXBP3, PPP5C, COPG1, CAVIN1, HIF3A, CD81, RUNX2, TRPS1, ZFP82, KCNS3, METRNL, POP7, HSPG2, CEP78, RABEP1, HMGA2, CDC42, SHISAL1, GALC, AQP10, WNT2, FADS2, SYNJ2, RNF145, AACS, THOC7, MTF2, PGBD5, KPNA6, GPR39, ESCO1, S100A10, LRRN4CL, USF1, HHAT, LAMB4, PRDM16, RREB1, CITED2, PRRX2, TMEM45A, SPARC, TTLL1, RPS12, FAM174C, PLEC, DDX19A, MFSD2A, PCNX2, ZFYVE27, RARG, DOCK6, ZG16B, SSPN, PXDN, NSG2, THBS2, ARRDC3, PARVA, SREK1IP1, CROCC, DDRGK1, PTPRJ, SMYD3, ZNF521, VAC14, CSNK1E, CPN2, SEC24D, MYO18A, FHOD3, UPF1, CD109, GRIN2D, KCNQ1, MGLL, MDM4, RABGGTA, DNM1, KMT2D, PDLIM7, SORL1, OSBP2, MRPL1, PNRC1, AKR1A1, HYI, VPS37C, TRAF6, FHDC1, PLPP4, EPHB4, GEMIN8, ZNF692, APBB2, TEAD3, TTYH3, BTD, RBL2, PER1, PDZD2, NFAT5, RUNX1, RBBP5, IL16, GPR176, RNF111, MEGF6, LGR6, CLU, RPL35A, DPT, CHAF1B, HJV, PPP1R3B, LRRC15, UHRF1, ZFP62, PCID2, ALDH7A1, VDR, NFATC2, LRRC24, GPRC5A, CNOT6L, PODNL1, EXO1, KIFBP, LIPA, IKZF3, CIMAP1B, TRIM59, CRYL1, CD300LD, SHCBP1, CDAN1, FAM174B, RNF144A, ST3GAL3, MAF, NINJ2, FKBP5, NOVA1, CCL22, ERGIC1, HCN2, LRMDA, TACC1, NFIX, EML1, TOM1, NUP93, PPP1R3C, NKD1, PLEKHG4, TTC8, MICAL2, CEP120, AGO4, TXLNG, AIG1, SETBP1, IFNGR2, ULK2, ARSG, FNDC3B, ANAPC7, TM9SF4, HMBOX1, PGAP6, PDE10A, FIBIN, UPP1, SETD2, ICE1, SKI, KIT, UNC5B, CPLX2, DHRSX, CCT6B, RPL27A, PTHLH, MX2, RASGRF1, SIPA1L3, IWS1, TXNIP, NUP107, HDAC4, USP39, ASB13, GTF2B, SLC25A25, ADGRA3, BACH2, SAMD4A, ERG, FKBP15, CBFA2T3, EEF1A1, SORCS2, SPAG9, NAPG, CLDN12, LRIG1, HECTD2, PTPRE, TMPO, CYP24A1, GNA12, PHAX, SEMA3D, SLC44A3, ANXA2, IGFBP4, TSPYL5, LPA, IGF2BP2, ANKRD11, MTIF3, TTC27, ALOX5AP, CCT4, KRT5, CTIF, HS3ST3A1, NPAS3, BAIAP2L1, PPFIA2, COL8A1, PFDN4, JAK3, PRKCE, ATOX1, ABCC2, DPP9, MYL9, ELN, NCOR2, CCNC, ZNF425, ZRSR2, KLHL11, ZNF844, ZNF365, CHORDC1, HECW1, CDK12, TRIOBP, CSTB, GIP, VGLL4, TDRP, ZHX3, NRBF2, MED18, SSU72, PDPN, ZNF135, ZBTB10, SPPL3, RNF149, UBA1, HCFC1, PHLDA3, PHAF1, FKBP10, KLHL24, SAMD12, MTUS2, KARS1, STEAP2, FASLG, LRP6, CREB3L1, EEF2, SLC1A7, RNF121, DOHH, LAPTM4B, TNFRSF10D, GSE1, ZNF184, WASF2, LSP1, MAP3K4, UBE2H, IGFBP7, FOXP1, FRG2C, HNRNPH1, POMGNT1, SPOCK1, FIRRM, COG4, CEP152, FHL3, AP2S1, MB21D2, B4GALT6, FAM32A, DRAM1, EIF5A2, IRF2BP1, ARSB, TRAK1, PALLD, NT5DC3, TFAM, SDC1, TYW3, TCF7, ANTXR1, HTRA1, FN1, WFDC3, ZEB1, C3orf38, RGS5, MPP3, FBXL2, SLC1A2, TMX3, RPS27A, CDH24, PUDP, HSD17B12, NAAA, ELF1, B2M, MMP16, DERL3, COBL, TAFA5, THAP3, MPV17, DYSF, SINHCAF, KCNAB1, HTR1D, EVA1A, GOSR2, RFT1, TSPAN11, C10orf90, THTPA, PTPN14, PALM2AKAP2, PLEKHA7, DIP2C, CYB561A3, SPATA13, LRBA, ATG4B, PRTFDC1, SPIN1, SH3RF3, USP7, ANXA11, NREP, AFDN, LIPC, CAMKMT, CNKSR3, FMNL3, EYA2, FBXL7, MTMR10, TNFRSF10B, CDKN2B, SLC9A8, SLC35D4, ELF2, MORN1, UST, MAPK8IP3, DMTN, SRPK2, SNAP47, CAPG, SCFD1, DHX37, CAPZB, CD9, FAM89A, WIPF1, EPS15L1, ATMIN, HROB, TPCN2, NEDD4L, KDM6B, COQ9, TSPAN18, BMP7, CLTRN, FGGY, EIF2AK2, SLC30A10, PREP, CDK20, ATG13, COL1A1, C7orf57, RRBP1, RSL1D1, GSTO2, PBX4, RPL38, CDYL, COXFA4L3, AKNAD1, SMC1A, KRT80, CDH23, SIRPA, SYDE2, HLTF, GABPB1, ZMAT2, ZNF347, TFEB, LAMC1, RFX2, OLFML2B, PRCD, CYTL1, REEP3, FKRP, CPNE7, CRADD, ABHD4, TSC22D1, CRISPLD2, GALNT13, EGFLAM, TRPM3, SHROOM3, HSPA6, GPR19, ADAMTS2, CD28, XRCC2, JCAD, SLC2A3, C16orf95, UMODL1, COA1, MYMK, CAMK1D, CDSN, RPL21, KLHL26, LMNA, SUDS3, PHF20, C20orf96, SMARCAL1, ZNF627, ASAP2, CZIB, SKP1, ZBTB7C, MKS1, PECAM1, RPS7, SPSB4, PARP16, PLEKHB2, LRP5, RB1CC1, VEGFC, NF1, MICALL1, KSR2, SYN3, TRPV2, DEPDC7, AGPS, AOPEP, ATP6V1G1, KCNJ15, PLXNB1, METTL4, ZNF561, CCDC117, TEX44, GRAMD2B, OCIAD1, CEP83, RPL41, RNF20, TBC1D2B, RTTN, ENAH, IL17D, ACADM, DOCK1, MTF1, MEX3D, ZFHX3, ALDH8A1, RPAP3, ZNF559-ZNF177, ESYT2, ZRANB2, SCT, KLHL29, SPECC1, RAD50, EPHA4, SF3B1, SLC39A10, OLFML3, COMTD1, FNDC1, PPP1R37, NNMT, WNT9A, PRR5, CADM1, PMAIP1, UQCRB, XRCC6, CELSR3, HSF2, FAM167A, ZNF423, ARCN1, DEPDC1B, C19orf12, ZCCHC14, NRIP3, DIAPH1, PTGDS, MED15, ZDHHC2, CCDC93, AZIN2, AEBP1, CCND2, ANKRD13A, CLK1, SEC61G, CCDC7, SYNDIG1, NUFIP1, ZNF879, ABLIM1, SF3A1, ZC3H12C, EBF3, CBX2, DCAF10, ZBTB38, SERPINE1, XPA, FZD6, CTTN, NRP2, IGFL4, VPS37B, MYO5A, FXYD3, RIN2, RPL23, COL6A2, SVIL, RAB3GAP1, NSMCE2, C1QTNF5, MED14, LRRFIP1, AHDC1, PARP4, HMGN4, TNFRSF12A, TIA1, DVL3, TRAPPC2L, FOXK1, IL31RA, ZBTB16, TAF7, CERS2, PXYLP1, WBP1L, BLOC1S4, FUS, FOXQ1, ACAD9, AGBL5, AK8, DKC1, ADAM12, LEO1, FAM120B, NDUFS7, KIF17, ZBTB43, HS3ST3B1, FNIP2, CPA5, EFCAB12, PDSS2, RAB23, ZNF438, ABCG1, C14orf132, KLC1, CSTF2T, KCTD10, PLK2, CRLS1, ABLIM2, YWHAZ, PROSER1, ZNF470, TNFSF9, TSEN2, TRA2B, PHTF1, TCEANC, TFAP2A, TNS1, CHRNA1, SMTN, POLR2L, TMED10, UFM1, VRK2, TMEM168, ACTL8, MZT2A, KCNK1, RNASE4, TNS3, MMP2, CLIP2, PAK1IP1, MALL, GAS7, MSRB1, ATP10A, AHNAK2, PRDX1, CHIT1, LRP10, KIF5B, MOB1B, PLK4, ARHGEF17, BTBD19, FAM43A, CCN2, THEM4, DPYSL3, SPON2, P3H4, YBX3, EMB, ADARB1, KIAA0930, DOCK5, VPS52, TMEM219, DYRK2, ANKRD17, PARVB, HOXD8, GSN, KIAA2013, MYL3, NDST1, CFAP251, NUP153, SLC37A3, ACKR3, PTK7, FAM86B1, FAM170B, PLAA, FGD2, LMCD1, SH3PXD2B, RILPL2, POLDIP3, MORC2
Column: gutjnl-75-7-s025.xlsx-DAPs_csCAFvsmyCAFclosegene-gene_name

Paper: PMC13311983 (part 2 of 3)
